Paper: PMC11694450
Gene lists read by software from the paper's tables and supplementary files (Rummagene). Names were converted to human gene symbols, whatever the organism studied; row order is not kept.

Column: Table_1.xlsx-MR_to_MM_at_2_DPI-Supplementary_Table_1_1_Differentially_expressed_genes_in_the_cecal_tonsil_transcriptome_in_the_M_R_group_compared_to_the_M_M_group_at_2_DPI
Genes (364): CHST4, GPLD1, ANO4, ZZEF1, ZBTB16, CLDN5, CYP46A1, CFAP45, CDHR5, OCSTAMP, GLDC, SLC4A10, AMN, BAAT, CGN, XDH, CBR1, LOC102724197, DRD4, REN, DAO, SGK1, CCDC73, ENTPD5, SLC1A1, MISP, TSPAN1, EPHA1, PRR5L, CRYL1, ZP1, DEGS2, CPNE7, PPARG, PIPOX, CLTRN, UPK1B, RNF152, KRT40, CORIN, ASPDH, NIBAN2, SPTBN5, SLC27A4, CD9, RNF224, TMEM37, ITM2B, KLF4, CA9, SUSD2, CDH4, VEGFA, EHHADH, CABP4, SEMA3B, SLC51A, DNA2, HPGD, MSX2, CDS1, ABCB1, XPNPEP2, AOX1, XG, ENDOD1, TMC5, PDE3A, MYO1A, SLC20A1, S100Z, ACE, HOGA1, SLC2A9, CCDC68, OSGIN1, ARHGEF37, ATP7B, CIDEA, ZMYND12, KLB, FLVCR2, DPYD, CRIP1, CFAP70, FOLR3, SCNN1A, PDZK1IP1, FA2H, DOCK3, SEC16B, BCL2L15, SLC28A2, FHAD1, MEP1A, PAPSS2, CENPV, KRT7, PACSIN1, SLC5A12, IL6, HSD11B2, CNNM4, BAMBI, LHCGR, UPP2, LGALS3, KHDRBS2, HSD17B13, ANPEP, SLC7A9, SLC13A2, TBX19, CDC14B, MGST2, OTOP2, PFN4, CFAP73, XKRX, ENPEP, TLDC2, PGLYRP2, GDPD2, MDK, PKDREJ, CSAD, SLC30A2, RNF223, GSTZ1, SLC2A5, GLOD5, MORN2, CORO2A, TENM3, TUBA3E, CYP4A22, FRK, MYO15B, MME, CYB561, SLC10A2, MBOAT2, SLC67A1, PAQR5, SCNN1B, SEZ6L, RAPGEFL1, ANKRD9, ACE2, CYSRT1, UGT1A1, MTARC1, GPRC6A, TMIGD1, ISX, SESN2, TRPM6, SLC4A4, SLC15A1, PPFIBP2, SLC13A3, TMEM45B, HAP1, MOGAT2, GBA2, PON1, SLC25A34, EPS8L2, SORL1, SLC27A2, SLC39A5, EPB41L3, PDK4, F7, HHLA2, GOLT1A, GUCA2B, KHK, CREB3L3, ACSL1, PDE4DIP, ACMSD, CLIC5, KCNK5, USH2A, GPRC5C, LAD1, LEAP2, LMBR1L, KLKB1, IRS2, SLC9A2, NR1I3, MYO15A, KY, ARL13A, ALDH9A1, EREG, S100B, CDHR2, CA4, NHSL1, SHROOM3, DPP4, CHST11, TMEM184A, PLA2G12B, MTMR11, SLC22A13, NICOL1, SLC36A1, SELENOP, PDE9A, EPHX1, GJB1, CLCA1, FZD5, GSG1, MYBL1, TAT, FABP6, VXN, TMC7, SPTB, HNF4A, DNAJC22, FABP2, ANK3, APOA4, SLC13A1, MT2A, SLC6A4, CIDEC, CLRN3, SEMA5B, DPEP1, ABCG2, SLC26A1, FAP, SLBP, SLC5A1, CA14, AGXT2, CYP4V2, NGEF, HOXA13, TTC38, MEP1B, SNX22, CYP4F11, GYS2, AQP8, PRDX6, UGP2, ESPN, FGF4, ATP1A1, LIN28B, RGCC, TMEM269, SACK1F, HAPLN4, SMIM24, MT3, ATF3, SCT, TMEM139, MPP1, SPINK4, SLC16A5, SDCBP2, SULT1E1, GPT2, GDF9, F2, ABCB6, SLC5A6, PIP5K1B, ELOVL7, ANKS4B, P2RY4, RHBDL3, TDRD5, EPS8, VTN, MTTP, OCLN, SPIRE2, VIL1, BEST4, ADGRG4, EMP1, PER2, UPP1, NT5DC4, SLC16A10, SLC37A2, SLC16A14, PRAP1, AXDND1, IHH, TSKU, UGT2A1, NR1H4, HSPB7, MST1R, PALMD, SERINC2, PDE8B, ADAMTS8, PTGR1, MALL, FBXL13, GPRC5A, AQP7, CARNS1, SLC16A8, TM6SF2, OBSCN, IGSF21, TJP3, ALDH1A1, SLC22A4, TMEM82, SPTSSB, ESPNL, SLC51B, SLC22A15, FETUB, WDR72, DNAH8, SLC3A1, PRRT1B, A1CF, FCGBP, PLB1, SLC25A48, CIART, TMEM125, RAP1GAP, HEPACAM2, GLB1L2, ABAT, SLC26A3, ADIRF, PRKACA, CLCN2, KCNAB1, PARP3, SLC16A9, FABP3, CDA, GCSH, GSTA3, CNGA4, SERPINB6, SULT1C4, PRLR, MYO7B, IGSF5, FTCD, HPGDS, MAP7D2, DCLK2

Column: Table_1.xlsx-MR_to_MM_at_2_DPI-Unnamed_10
Genes (104): MEP1B, FCGBP, DOCK3, PDE4DIP, SLC2A9, DNAH8, SLC3A1, SLC36A1, MT3, MYO1A, FOLR3, SLC22A4, KRT7, ACSL1, HSD17B13, NICOL1, SLBP, GUCA2B, EPS8, PDE9A, DPP4, HPGDS, PRKACA, BAAT, SLC27A2, PDE3A, SLC16A10, CYSRT1, CDH4, TENM3, ALDH1A1, SESN2, TMEM45B, WDR72, KLF4, CNGA4, ANK3, HOXA13, OCLN, PPFIBP2, TUBA3E, SPTBN5, SLC4A10, NT5DC4, ABAT, SLC67A1, GPRC5A, SLC28A2, EPHA1, EPB41L3, SEC16B, MTMR11, RAP1GAP, CRYL1, LOC102724197, CDS1, CYB561, CORIN, FAP, SPINK4, CA9, CYP46A1, PON1, ZZEF1, TMC7, SLC2A5, FRK, RGCC, DCLK2, PER2, SLC22A13, CIDEC, XKRX, UGT1A1, ADAMTS8, CDA, SERPINB6, CDC14B, CLCA1, DPYD, GPT2, AXDND1, KRT40, SULT1E1, TRPM6, FABP3, NHSL1, AQP7, SLC9A2, RNF224, KLKB1, ABCB1, SHROOM3, MAP7D2, SLC4A4, CYP4A22, PRAP1, CYP4V2, KHDRBS2, GLDC, SEMA5B, UGT2A1, CYP4F11, SLC39A5

Column: Table_1.xlsx-AME_OO_R_to_MM_at_2_DPI-Supplementary_Table_1_2_Differentially_expressed_genes_in_the_cecal_tonsil_transcriptome_in_the_AMEOO_R_group_compared_to_the_M_M_group_at_2_DPI
Genes (34): DIO3, ADTRP, GRIK3, HSPB7, F13A1, CLDN5, SEPTIN4, SERPINB2, CSF3, ATP6V0D2, SLC37A2, CYP1B1, C1QTNF4, CPNE7, CD36, SLC7A11, TM4SF19, MMP10, RRM2, SLC22A4, MYBPC3, TM4SF4, PINLYP, OCSTAMP, GPNMB, LYZ, IL1R2, IL18BP, IFI6, IL17C, DCLK2, FMO3, CST3, F7

Column: Table_1.xlsx-AME_OO_R_to_MM_at_2_DPI-Unnamed_10
Genes (12): ATP6V0D2, IFI6, MMP10, CST3, SERPINB2, DCLK2, PINLYP, MYBPC3, SLC22A4, CYP1B1, SEPTIN4, FMO3
